Source: Rummagene, which extracts columns of genes from supplementary tables. Genes are given as human symbols even where the study used another organism, and not in the table's order.

Genes (7): OTULIN, LPIN2, MVK, RIPK1, TRNT1, PLCG2, TNFAIP3
Column: fimmu-10-00101.nxml--Gene_protein

Paper: PMC6365650
